Paper: PMC9344810
Gene lists read by software from the paper's tables and supplementary files (Rummagene). Names were converted to human gene symbols, whatever the organism studied; row order is not kept.

Column: 41598_2022_17276_MOESM7_ESM.docx-0-Target_gene_symbol
Caption: target genes involved in viral infections, based on human databases, is shown in Table **S2**  Supplementary Table S2
Genes (41): AP1G1, BECN1, BNIP3L, CAV2, CBX5, CCNE2, CCNT2, CD93, CNIH1, CUL2, CYCS, DDIT4, DDX3X, DHX36, DYNLT1, EEF1A1, FBXW7, HIPK2, HNRNPA1, KCTD5, LARP1, MAP3K5, MYCN, NFIA, NRAS, NUCKS1, PIK3R1, PKN2, RAB7A, RANBP2, ROCK2, SNAPIN, SPEN, SQSTM1, STAT3, TAF11, TAF5, TBPL1, UBN1, VIM, VPS37C
